Paper: PMC7118819
Source: Rummagene, which extracts columns of genes from supplementary tables. Genes are given as human symbols even where the study used another organism, and not in the table's order.

Column: 12920_2020_Article_688.nxml--Regulator
Caption: We found that fifteen transcription regulator activities showed significant associations with overall survival (Table **1**)  Transcriptional regulator activity associated with breast cancer overall survivalBATFESR1IRF1THAP1KDM1ATBPJUNBATF3CHD7STAT2GTF2BIKZF1FOXA1MAXREST
Genes (15): ATF3, BATF, CHD7, ESR1, FOXA1, GTF2B, IKZF1, IRF1, JUNB, KDM1A, MAX, REST, STAT2, TBP, THAP1
